Source: Rummagene, which extracts columns of genes from supplementary tables. Genes are given as human symbols even where the study used another organism, and not in the table's order.

Genes (29): ADH5 ANO6 AP2A2 ARHGEF2 CAPN1 CDC50A DDX1 DHX58 DLAT DLD GABPA IFIH1 IQGAP1 ITGAV ITGB2 KAT5 KIF1B PDHA1 PDHB PDHX PKM PSMC3 SQSTM1 STAT3 TBK1 TICAM1 TLR4 TRAF3 YY1
Column: ALZ-21-e71008-s003.xlsx-Table_S3-Unnamed_2

Paper: PMC12701361
